Paper: PMC9918030
Gene lists read by software from the paper's tables and supplementary files (Rummagene). Names were converted to human gene symbols, whatever the organism studied; row order is not kept.

Column: ijms-24-02943.nxml--Method
Caption: a combination therapy strategy to establish multiple related cell groups by targeting tumors [97] (**Table 3**)  Latest applications of scRNA-Seq in cancer researchCTLA4TIGITLAG3FOXP3SFTPA2HIF1ALHBFABP4KRT5KLK3TP63COMPSERPINA9XCL2BDH2MALAT1
Genes (14): BTG1, CD83, CXCL9, CXCR5, DECR1, EGFR, LTBP2, PHLDA2, RBP7, SAT1, SPP1, TGFBI, XCL1, ZFP36

Column: ijms-24-02943.nxml--Key_Differential_Genes
Genes (11): BDH2, COMP, CTLA4, FABP4, HIF1A, KRT5, LAG3, LHB, SERPINA9, SFTPA2, XCL2
